Paper: PMC5545589
Source: Rummagene, which extracts columns of genes from supplementary tables. Genes are given as human symbols even where the study used another organism, and not in the table's order.

Column: fncel-11-00231.nxml--Target
Caption: to foster axon regeneration after a variety of trauma to adult mammalian CNS (Table **1**)  Summary of studies using genetic manipulation techniques to promote regenerationPTENSOCS3STAT3KLF4KLF7CREBc-JunATF3SOX11ASCL1c-MycROCKRhoAPTEN/SOCS3SOCS3/KLF4PTEN/SOCS3/c-MycSTAT3/ROCKRheb1/neural activity
Genes (11): SOCS3 SOX11 ASCL1 KLF4 ATF3 PTEN STAT3 JUN KLF7 CREB1 MYC
